Source: Rummagene, which extracts columns of genes from supplementary tables. Genes are given as human symbols even where the study used another organism, and not in the table's order.

Genes (11): ATM, CSF1R, ERBB4, FGFR3, GNAQ, JAK2, KRAS, NOTCH1, PIK3CA, RET, SRC
Column: 13073_2016_364_MOESM1_ESM.docx-1-ABL1

Genes (11): BRAF, CTNNB1, FBXW7, FLT3, HNF1A, JAK3, MET, NPM1, PTEN, SMAD4, STK11
Column: 13073_2016_364_MOESM1_ESM.docx-1-AKT1

Genes (11): CDH1, EGFR, FGFR1, GNA11, HRAS, KDR, MLH1, NRAS, PTPN11, SMARCB1, TP53
Column: 13073_2016_364_MOESM1_ESM.docx-1-ALK

Genes (11): CDKN2A, ERBB2, FGFR2, GNAS, IDH1, KIT, MPL, PDGFRA, RB1, SMO, VHL
Column: 13073_2016_364_MOESM1_ESM.docx-1-APC

Genes (12): ATM, CSF1R, ERBB4, FGFR2, GNAS, IDH1, KDR, MLH1, NRAS, PTPN11, SMARCB1, TP53
Column: 13073_2016_364_MOESM1_ESM.docx-2-ABL1

Genes (12): BRAF, CTNNB1, EZH2, FGFR3, GNAQ, IDH2, KIT, MPL, PDGFRA, RB1, SMO, VHL
Column: 13073_2016_364_MOESM1_ESM.docx-2-AKT1

Genes (11): CDH1, EGFR, FBXW7, FLT3, HNF1A, JAK2, KRAS, NOTCH1, PIK3CA, RET, SRC
Column: 13073_2016_364_MOESM1_ESM.docx-2-ALK

Genes (11): CDKN2A, ERBB2, FGFR1, GNA11, HRAS, JAK3, MET, NPM1, PTEN, SMAD4, STK11
Column: 13073_2016_364_MOESM1_ESM.docx-2-APC

Paper: PMC5078968
